Source: Rummagene, which extracts columns of genes from supplementary tables. Genes are given as human symbols even where the study used another organism, and not in the table's order.

Genes (303): RDH12 SNRNP200 PTCHD1 MYOF SYT10 RAD54B PCDH12 ASTN1 TRAPPC9 MS4A2 CIC FCAMR MCUB SPATA31E1 PENK SPN ELAVL3 MAMLD1 ATG2B CDH8 ZFP82 FGF9 CTNNB1 SNAP91 DDX20 MUC5B RFC1 CDK20 FBL PSG5 LIG1 ZNF790 PDE7A ARHGEF12 DEPDC5 TMC8 DNAH2 ZNF280B ITGB3 ABL1 SDK1 LTA ARID1B OGDHL SI ZMIZ2 ZDBF2 UBL4B CNGA2 TSPAN31 FOXO4 ADAM18 CYFIP2 KIF7 ZNF668 SP110 LEFTY1 GUCY2F SCO2 MDM4 MAP1S GLS SPRING1 GNAT1 EIF3A CASZ1 CHD9 CCDC87 PDPN DIPK1A EVI5 DOCK8 SEMA4C ZNF226 COL3A1 POLDIP3 ITGA9 SLC17A4 HMCN1 ZBBX NOL12 SRGAP1 DNAJA1 GLDC FUBP1 ITPRID2 TMEM267 QTRT2 FBXO43 FERMT1 PI4KB NUCB1 APOBEC3F FN1 ARFIP1 ADHFE1 ATP8A2 GORASP2 UPF1 MKLN1 KANK1 PTPRG TP53 TTC1 ARHGAP10 GAB1 COL28A1 NAA25 ENTPD7 TRMU F8 CEP152 FOXM1 DCAF16 SYNE2 WDR37 GDNF ANKRD24 MYO3A C16orf78 TENM4 IFT56 GLTPD2 STX8 PTPRH DISP1 TSC22D2 AQP6 PMM2 RLIM CTCF POLR1C UBE2E3 CWC22 PKD2 THSD7B NFRKB ZNF510 FAM107A HNRNPH1 RYR1 APBA1 NOMO1 TRO NKAPD1 KRT6B PRKDC DOP1B UQCC1 MVB12A CPB2 CORIN CLASP1 AK5 ATP8B2 TCHP ANGPT1 FMN2 MCCC1 SSH3 NUP205 MEAK7 ZC3H12C F2 NBPF3 CYB561D2 KALRN ALKBH1 DCAF11 PCDHB5 NFXL1 GARRE1 DDX23 PXDNL PRP4K COL4A6 PEAR1 LRRIQ4 GOT2 ADORA2A PAK5 HAUS6 DNAH7 TMF1 DHX8 SAMD4B ACOT11 ABCC11 ZNF676 ZNF112 ABLIM2 RSPH4A NET1 ZNF615 TNPO1 ITIH5 GLE1 MCOLN2 AIFM1 PSD TNS3 HIVEP1 SCUBE3 ZFR2 ALKBH7 ZNF341 TTN CC2D2A TIPARP RAP2B SLC25A12 CLEC17A PLAGL2 SNX17 FAM234B APCDD1 TRIM40 TBCD FAT4 ZNF480 MTMR8 ERICH6 TG ILDR2 PIK3CA SLC4A4 PDGFRB XDH KCNJ4 KCNH1 FMO4 MAP1LC3B2 BROX IGSF21 RYR3 HAS2 ROR1 DCLK1 HNF4A CAMK2B WFS1 ZNF354A NPC1 IWS1 HIPK1 PCDHB12 RTL9 CNTNAP5 TBC1D32 ZYG11A SH2D3A ZNF8 PPEF1 MAP3K19 BAHD1 LOXHD1 CREB5 NOXA1 SIK2 GTPBP4 SDS ATRX SCN10A LRRC34 LSR SERPINA7 ARGFX PREX1 CHRNA5 MYCBP2 CDH17 TRRAP ZNF551 GRK3 NUP50 JAK2 SH3GL1 ABCB8 ADRB2 OTUD4 AVPR2 PLEKHG6 GYG1 HHLA2 CROCC MOCOS ALKBH3 PCDHGA1 STAT2 CYRIA HAS3 NRXN3 CS SPTB RPGRIP1 PALM2AKAP2 CSF2RB VARS1 SPG11 KLK2 RBM15 MED24 TAF1L
Column: path0231-0021-sd16.xls-TableS2-Gene_Symbol
Caption: Table S3. Mutation summary table

Genes (2217): CLEC18B DEPDC1B LDHD SH2D1A ITGB7 ADGRE2 PHF6 MRI1 SREK1 ADAMTS6 SERINC3 FBXO17 OVCH1 MISP TMEM47 ATP6AP2 NFIX FLNA CRACR2A ICAM5 CYP11B1 CCNB1 SLC35E3 XK ZCCHC24 KLRC3 MAGEC2 VRTN OSR2 STK11 CLEC2B ZNF91 SLC2A14 SLC9A7 TMEM129 CDKL5 MCOLN1 OR7A10 C12orf71 ZNF630 TMUB1 ACOT8 DNM2 ICAM3 LY6D DYNC1LI2 FOXM1 KISS1 ZNF430 OR10D3 SSR1 DMD ATF7IP CHST5 OCRL PFKM CIAPIN1 PRKAG2 GNAO1 PRRG1 ERP27 CD4 SLC39A4 GLI4 GALNT11 ITFG2 ZNF696 FUNDC1 SNRPA1 APC2 KLHL33 UTP14A MADCAM1 VAV1 COMP NRIP2 HSFX2 PRAF2 ING4 CMTM3 ANGPT1 GPR19 DNMT1 KLF2 IL6ST ARFGEF1 ETFBKMT OR6B1 SLC6A19 APOBEC1 MAF NR0B1 PRMT7 ICAM4 CES5A CA7 RAB2A RAD52 PIP4P1 ANG EPHA1 TPK1 CTAG2 PPDPFL NUMBL CMTM4 RNASE10 ZNF16 PSKH1 ZNF493 CNTN1 DHODH PSMD8 LONP2 FGFR1OP2 SAXO6 SPMAP2 CT45A3 MAGEB2 AP3D1 WIZ PDE4C CENPT OR6S1 P3H3 L1CAM SLC12A5 CD9 KLRG2 DYNC2I1 TNS2 BCL2L14 COL22A1 GDF15 NIBAN1 ETV6 RETN CCN5 EMB NFATC3 ATP6V1C1 EXT1 H2AP MAP3K15 PLTP TENT4B MAST4 EEF1D CCL17 NOL3 TCF24 HEATR3 HEBP1 CFD FCSK SWSAP1 TAS2R5 ZFP92 YAF2 RUNX1T1 RNF19A CALR MMP15 FAM90A1 PKIG TRHR OCEL1 SCML2 NRBP2 WDR13 HNRNPM DPEP2 CHST4 MRPL4 HACL2 PRSS1 CLEC18A IFT52 TMEM74 VIPR2 DENND3 GPRC5D ATP8B3 MRPL15 SGK2 SLC25A32 PABIR2 SLC38A5 MBTPS2 TERB1 LEUTX ACD TWF1 TERF2IP ARL17B KANK3 AR FMR1 TMEM254 OLFM2 PLPP2 MT1M ZFTRAF1 IGSF1 COQ9 ZC4H2 C16orf78 LANCL3 SMARCD3 GTF2H2C EPOR SYCN ADGRE1 ZNF560 SAT1 PKN1 NCCRP1 ZFP90 NDUFA9 ZNF705A ADGRG4 ZNF185 WWP2 TPPP3 GAMT PIP KEAP1 IRX3 DRC7 ZSWIM4 C19orf67 FOXJ2 UBXN2B SMCO2 CSMD3 SIAH1 RPGRIP1L TMEM65 TXNL4B ATP6AP1 ASB10 SLC45A4 WFDC6 OR9A4 AP1G1 CLXN S1PR5 PLD3 NUB1 IFFO1 LRRC36 PIP4P2 SPACA5 STRAP ARX TIMM29 FAM47B AFF2 KIF2A TASP1 DCP1B LAX1 PLXNB3 FBXO27 C8orf34 GIMAP5 GPR50 NELL2 OR2A5 PSMD7 SPANXA2 SMIM7 OR4F6 NKD2 DIRAS1 CXorf38 PARP4 RAB11B N4BP1 ORC6 EYA2 NCOA5 DYNLRB2 RBPJL ZNF555 CDH17 CYP7A1 ANGPTL6 FAM91A1 RTL8C TRADD GABRA3 GGH CBARP CBLL2 SNRPE EMC2 NICOL1 PCSK6 PRRG3 ATP6V0D1 THOC2 MYO1F CAND1 IZUMO4 SYS1 CIRBP IL1RAPL1 ASAP1 RNF32 AZIN1 STK38L TFE3 CEP89 MACROD2 LRRK1 PI3 FAM234B PHLDA2 OPN1LW SASH3 PDE3A CNN2 EPS8 NKAIN3 DHTKD1 GPR82 KCTD19 POLR2K FHOD1 PGLS CTHRC1 PPEF1 GABRQ MAT1A PPP1R15B VGLL1 LAMB1 TAS2R38 DHX29 ZNF491 GIMAP7 OTUD5 KIF21A TEKTL1 ZNF627 C8orf33 RTBDN TMEM259 NTAQ1 EFHC2 SPC24 CPSF6 SPANXC DRC11L TONSL NOTCH3 PLEKHF2 GDI1 FAM47A OAZ1 PPFIBP1 MED26 GML ZNF799 GINS3 UBR5 GPR34 NETO2 SMPX DIMT1 NANOGP8 DNTTIP1 MT3 IPO11 RFX1 KRAS MTBP SHC2 FERRY3 SPRY3 OR7A5 SERTAD1 DAZAP1 ZNF823 UQCR11 PRIM1 PAXIP1 CDK5 SPMIP8 CPM FRMD7 RAD51AP1 MAN2B1 OSGEP EPHX3 SLC9C1 TRIQK ZNF875 MROH1 PDZD4 NDUFAF6 CTAG1B CNTNAP4 JSRP1 KLRC4 RAB39B UBE2NL MAL2 SEMA3D BICD1 LMNB2 SCRIB NANOS3 KDM6A BRME1 COLEC10 SRPK3 HTR5A RPS24 GET3 DHPS DENND2A NUDT19 USP5 SLC10A3 HSD11B2 SLURP1 ELOVL7 ABCF2 ANKLE1 TAS2R60 LUC7L2 CLEC4G MAF1 ART4 CTTN PRR4 TCF3 RGS20 UBE2V2 FZD6 PXDNL SLC2A3 CFAP418 PHAF1 CAMSAP3 TIMM50 LRRC8E CKLF ANKRD27 SCX RLN3 CARMIL2 A2M RAB3A AP1M1 CLEC6A PORCN SMS RTL8B PRAM1 CMTR2 VBP1 TARS3 MOSPD1 KCNB2 KHDRBS3 SERF1A ILF3 TASOR FCGBP ZNF43 TMEM67 FBXW9 RBM3 DOT1L GOLT1B ELF4 WASHC5 XIAP XRCC2 MAP7D3 BANF2 RP2 RAB28 SLBP ZNF81 INSIG1 ESF1 PRP4K SOFU1 CENPK VPS13B CLEC1A DIPK2B DDX19B DPF1 F8A3 HSF1 PYCR3 FBL RIMKLB GSTT1 DSCC1 HSD17B6 ARL17A FCER2 TLE6 CREBL2 DNASE1L1 PLEKHG4 OR4F17 OPN1MW GATA1 ZDHHC1 DERA MATCAP1 ZNF440 DHX40 DHX38 OR2F1 MAGEB18 CERS4 HOOK2 PLA2G15 PIK3C2B NUP93 MCMDC2 TANGO6 CLCN1 CLEC7A AMN1 LSM4 SQLE BRD4 SNX31 OR7C1 CSNK2A2 MVB12A ABCD1 STXBP2 BRAF LTBR MAGEA10 CYLD PPP3R1 CFP DDX4 ADAMTS17 YTHDF3 IRAK1 ATP5F1D HSF4 ARHGAP45 VAC14 ACOX3 PLLP PPIF SNAI2 NUDCD1 ZNF714 PHB2 OR7G1 SLITRK4 DNM1L PARP10 TKTL1 MAGEC1 PLPP1 BHLHE41 DDX49 NINJ2 PDP1 PRPF18 C3AR1 MAGEB16 KCNJ8 ERBIN LY86 CLEC5A FGF13 DDX19A GSDMC FASTK HSH2D NPIPB15 ZNF121 VPS35 PLXNA3 TMED6 MAFA CHD4 PEAK3 CDCA3 HDGFL1 PLCZ1 TRAPPC3L NBN OLR1 CCSER2 PCMTD2 CDH16 MPP1 CD27 GAPDH CHST7 DYRK2 POLR2C EOLA1 KCNH2 SHH FBXO32 TSNARE1 SAMD12 SLC26A7 SLC25A14 REEP3 NOP2 GGN DPYS RNASE9 KLRC1 OR1M1 ZNF250 DCAF13 PIK3R2 C1RL ZNF280C GADD45GIP1 STK4 F9 ZNF398 GLG1 GPX4 POLN COMMD5 SIN3B LRATD2 CES3 MAP7D2 SLC67A1 R3HDM4 FER1L6 KLRF1 CACNA2D4 CYP11B2 C7orf33 IFNG PGPEP1 PTPRN2 SMCO3 IL12RB1 ASIC3 TSPAN7 SH2D3A NCLN IDH3G PTBP1 TSPAN14 LGALS4 ELMO3 ZNF675 RSPRY1 DUSP16 DCAF4L2 TG KLF10 NRBF2 ZNF100 DPPA3 ARID3A LRP12 FSTL3 C19orf12 ACRBP SSX4B SF3B3 KCNS1 PHEX RGN MAGEB6 OR10H1 SSX3 H2AB1 HCN2 HDIP1 APPBP2 PLAG1 CD69 WWOX KCNV1 ZNF490 PRKCSH BEND2 TLE5 SMN2 ESRP1 IQSEC3 ZSWIM1 KLHL26 PRKDC NOB1 CACNA1A UCMA CNKSR2 SPANXB1 TAS2R50 MAGEB10 FBXL6 HAS3 TMEM176A IL9R UNC13A ADGRG3 AGO2 RFWD3 ADCK2 MAST3 ACTN4 ABCC11 NLRC5 SSX5 MGP NCAPG2 KLF1 CCNE2 RTL8A CFAP20 ECHDC3 NDUFAF2 PAK4 FAM217A AMFR MED21 RAP2C GUCY2C EVI2A ZFP41 STAG2 SLC6A18 ENY2 TNPO2 CLEC4A HELB GADD45B TAF9 DNAAF10 ECSIT RHNO1 FBXL14 ARID2 NDRG4 DPY19L4 GPR119 MAGEB5 SHISAL2B ELL SSPN CMTM1 CSMD1 TMEM139 RNASE12 ZC3H11A PDE4A TECR FBXL8 CCND2 WFDC11 ZNF554 TIMM44 PLEKHA6 MED29 PPAN MIER2 GPT2 GIMAP8 ZNF740 MYC SSBP1 ONECUT3 THAP11 LMO3 APEX1 CD320 POLA1 PSMB10 LYSMD4 KARS1 ZNF19 USB1 ATP5F1B ASB7 CLEC3A LGALS14 CIAO2B OR10AC1 ADCY7 ERGIC2 LRFN1 SEMG2 CDC34 CXorf66 ZNF738 ARRDC2 ZNF706 ZNF266 ZNF212 IRAK4 EMD TAS2R8 ESYT2 OR7D2 SHANK2 ANKRD11 DYNLT3 YARS2 LRRC14 CLEC9A ACTRT1 SLC52A2 KCNK6 SLC7A6OS LCAT SAXO5 PRDX4 OCM CPNE8 CYP4F8 SEMG1 PCSK4 WAS INTS13 DNAAF11 SNX21 ASPNAT TMLHE HAS2 SLCO1A2 GOLT1A MDM2 ZNF85 GIMAP4 RIMS2 RECQL URI1 RP1 RBMX2 GPAA1 RPS6KA3 YBX3 LYNX1 ZNF77 GDF6 PHF20L1 ZIC3 MTFR1 TBC1D31 MBD3L1 TMEM187 CYB5B SACK1H TAS2R40 MTM1 CNTNAP2 RANBP10 CASP2 CPA6 CDKN2D HTATSF1 CYP4F12 FDX2 NACA ISYNA1 ZNF775 ADIPOR2 PRX SLC38A7 OR2A14 ECI2 DKC1 CDC37 REPIN1 SPTBN4 C19orf38 POLR3A PUF60 SPRYD3 AARS1 IFNL3 ODAD3 POP4 MRPL34 BMAL2 REX1BD ZNF780B ZNF564 OCSTAMP RNF2 TAS2R7 YIF1B OC90 SH2D4B CRYGN CLEC4C UXT ENPP2 ZMIZ1 ZNF700 SPINT3 MBD3 VAMP1 ADCY8 NPBWR1 R3HDML RB1CC1 MGAM VWA5A CD40 CCNO SARS2 ATG9B PCP2 WNK1 ZNF625 GPR162 COPE SMARCA1 TTPAL TMEM117 WDR18 JUNB KLRG1 RGS9BP CYP4F3 BBS2 CAMK1D EIF2S3 CDH5 TACC3 RECQL4 GALNT8 RNASE11 RAB33A OR2F2 ZNF517 WFDC13 CRTC1 PIGT RIDA OR10H5 ENO2 EIF3E C1S PNMA3 HNF4A MCEMP1 PROSER2 PNO1 FATE1 GRIPAP1 GPC3 RPGR RESF1 NSDHL SNTB2 PTDSS1 ZNF44 GRIN2B SLPI PRSS2 ZNF442 PTGES3 ATN1 OR10H4 CRLF1 PYROXD1 CALR3 CCDC77 MAOA TAT NCALD ARHGAP4 EMG1 MID1IP1 ELOF1 CPSF1 ABCD2 DGAT1 GSDMD MCM4 ECH1 PCIF1 ZNF208 EBAG9 KRABD4 KLF16 DCAF12L1 CHCT1 BRD7 ATP6V1H TRIM23 CHD7 DBX2 PIM2 OMG SLC30A8 LY6K THOP1 MAGEB4 CD40LG UQCRB RIPK2 PTPRO L3MBTL1 ENOX2 TSPAN9 MTMR1 WDR86 STYK1 HNRNPL INTS8 REN NIBAN3 PDE7A MOB3A WNT5B PHLPP2 ZDHHC9 KCNMA1 RGS22 PHKB GMFG C12orf57 DENND11 B4GALNT3 WFDC10A OR2Z1 USP32 DUSP9 RREB1 RNF180 TOMM34 TRMT1 TRIM55 SMARCA4 GFOD2 ZNF699 CTSA NR2F2 ZHX2 KMT2C UBE3C TRPS1 IPO8 LINS1 PTGER1 BEND7 OR13H1 ZNF571 ARC GABRE SPRED3 SYDE1 TPGS1 SSX1 ADGRG1 NACC1 MRPS35 MAGEA8 CDH3 DNAJB1 ZNF780A ACSM4 UPF2 NAP1L4 ARHGEF3 GBX1 NKD1 KRT81 ZFPM2 MTDH COPS7A SLC38A9 GIMAP6 PZP PKP2 IFI30 IRAK3 CMAS NECAB1 KANK2 KRI1 RBM12B MAGEA9 NUDT7 MAGEA3 CTRB2 BABAM1 IDS VAT1L SERTAD3 SGK3 TP53INP1 PDIA4 CLEC12A FAM110B C19orf47 BAALC GPC4 ADGRG5 KLHL42 ZNF572 TAS2R4 AIFM1 PLAC9 PDPR INSR SOAT2 ELANE C19orf25 SCAMP4 SLC7A9 EFNA2 TFDP3 EIF3G SERF1B PTPN6 USHBP1 MUC19 ANO8 MMGT1 CLEC2A GFUS ENKD1 GPRC5A ZNF41 PRR32 ABRA MT2A SLC5A5 TSHZ3 FGF22 DENND5B ZNF433 ANO6 NDUFA7 POLR2E ZNF182 LTBP4 TBXAS1 IFNL1 KCNN1 H2AB2 FGFR3 LMNTD1 OPTN ZNF707 ANGPTL4 SLC35E1 ADAMTS10 CSAG1 RAB3C GAB3 CES1 MMP9 OR7A17 GDF1 RS1 S1PR4 TEP1 EVI5L UBL5 SLC44A2 TTPA RASGRP4 NDUFAF5 ZNF23 SLC13A3 INTS6L SHCBP1 IRX6 C16orf86 ATMIN BTBD2 ADGRB1 H2AJ SNTG1 EFR3A ZNF724 TIMP1 ARHGEF18 CACNA1C GCSH HERPUD1 FAM32A SLC37A3 NIP7 CTRL AGK CELF5 ZNF763 ZNF777 SYTL5 RRM2B PCSK1N TAPBPL KRT80 TP53RK OR9A2 GRIN3B MRPS33 CBFB KLRD1 KCND1 MTSS2 RIOK1 CALB1 CMC2 STX10 ZNF34 NCOA2 ANXA13 SDR16C5 CDH11 CHD9 CPNE2 RAVER1 EIF3H FAM3A RPP40 MAPK15 GPIHBP1 TMEM208 RRAD CD163L1 PRB3 GSG1 SLA LRP6 GIMAP1 SYT10 ZNF730 CX3CL1 SIPA1L3 DPP6 EDC4 TAS2R19 ATP2B3 ARHGDIB DCC TSLIG3C MYO9B ESRP2 SFTPA2 ASPH NFKBIB PASD1 CLEC18C PIK3CG GOT2 PTMS GRINA LRRC69 RENBP HP TEX28 RGL3 OR8G1 HS6ST2 CYC1 RPL10 OR2A1 CLEC4D TRIR CLEC17A VSIG4 OR7D4 GTPBP3 GXYLT1 UBN2 CALB2 TIGAR TOX3 NOD2 SMN1 BCAP31 CT45A6 SGTA ERICH5 SHFL BTLA SLCO1C1 DLG5 BST2 CXorf58 HGH1 USE1 ZNF729 ZNF791 UBA1 ELAVL1 ZNF275 ARMC1 LRRC37A OR7G2 PHKA2 CENPH RAB3D PRB1 PGLYRP2 LY6E ZYX HDAC6 DEPTOR ZHX1 PTHLH PPWD1 ASF1B ADHFE1 CETN2 NOBOX TMEM38A TP53TG5 PLEKHJ1 CCNQ ZNF157 PSCA GCDH TAS2R41 MCM10 ZNF251 CD163 SLC12A4 ZNF414 ZNF681 SNTB1 ZNF75D PDE6H NDUFS7 CC2D1A CT45A1 RAD23A ITPR2 THEM6 LAS1L CAGE1 ST3GAL2 DCAF8L1 MAGEA2B ARAF CERS3 CSPP1 ZNF546 XKR4 NR2F6 F8A2 RHD BAZ2A MTREX KEL KLRC2 PODNL1 DYDC1 PDE4D KCNA6 COG4 ETFRF1 WIF1 HSFX1 MT1A PKD1L2 LYRM4 SLC2A10 PNMA5 WASF2 UTP4 OR7E24 DNAI7 MBNL3 QTRT1 CDH1 MT1H KDM7A OTUD6B ZNF383 CASP14 FBN3 MED16 RPS20 FTSJ1 TMEM52B RAD17 MCF2 KIFC3 DPY19L3 DDA1 MANSC1 NUP107 SPX NAPRT REEP6 AVPR2 ATP11C RYR1 MTERF3 DOHH NDUFS4 CYP4F2 TSPYL5 G6PD ZNF136 ELAVL3 RSPO2 ATG3 ZFP36 DYRK1B USP26 REPS2 EZH2 A2ML1 PARP12 KCNA5 SEPHS1 SLC27A1 CNBD1 MLF2 SLC9A6 ZNF676 RBBP7 RHPN1 GZMM FGF23 DDX28 GNG7 MAP2K7 LRTM1 TMEM59L SCAF11 ZNF607 MBD3L2 CLIC2 YJU2B TAF2 OR10H3 FHL1 ADRA2C C19orf33 TERT CFAP47 TAS2R9 DSE WFDC9 C2CD4C LY6H WDR97 ZNF177 P2RY11 NAE1 ITFG1 MARVELD3 PRDM14 DERL1 LPAR5 GLOD5 WDR45 MLKL F8 YY2 JMJD1C RNF126 SHKBP1 PALM C1D MT1B CHSY1 IL27RA DYRK4 SLC7A6 NSMAF BGN SNAPC2 LMBR1 NHS OR10H2 MSC PSMC4 AEBP2 NSD2 PEX11G PLBD1 SRSF6 BCLAF3 CD99L2 CTRB1 MAMLD1 DOCK6 TAS2R10 RNASEH2A PEX5 SPANXD PPP1R14A JUND CLC ZNF333 PLVAP TIMM17B CAPN12 CCNE1 LETM1 SULF1 RAD54B HBP1 LDLR ZNF69 EXOC3L1 ZNF623 H4C16 AGAP3 KLRB1 NELFA SCNN1A DDX3X GIPC1 RINL ZCRB1 LGALS7 MATN2 COL5A3 MECP2 IER2 EYA1 OR7C2 MNX1 NOS3 MAGEA12 VMA21 NUTM2B NEURL2 PLEKHA5 RAD21 PREX2 REXO1 KCNK15 SOX17 SALL1 TBC1D25 GYS2 ACP5 KXD1 NIPAL2 ZNF540 HAUS7 VPS26A EXOSC6 SPANXN4 NOM1 CDYL2 MAGEB3 DNAJC5B LYPLA1 KGD4 MEF2A LDHB ADAMTS20 CES4A MAGEA1 IL22 MAST1 ZNF559 MROH6 YEATS4 CSAG2 ZFHX3 CLVS1 FAM174C BRS3 ODF1 CNTN5 PRH1 TAS2R20 BOP1 BSG CT45A2 PTPRG SLC33A2 CDKN1B TYW2 NTF3 CHTF8 RAB8A EVI2B WBP11 ATG4D TM7SF3 HMGB3 COLGALT1 CWC27 EPHB6 ZNF319 TMED1 HCFC1 SINHCAF PUS7L H2AB3 ZNF862 ZC3H3 DCAF12L2 ZNF585B NRN1 TMEM64 RERG S1PR2 C19orf53 LYN DDX53 ZNF557 SBNO2 WEE2 AZU1 ST18 MED14 PNPLA6 LSM7 OR1I1 CHRAC1 TMEM185A ADA MTSS1 CYP4F22 FADD ZNF846 RBM33 WFDC10B CYP7B1 SDC2 APOLD1 UBL4A SLC2A13 IQCN AP1M2 SIRT2 ANO2 CNPY1 COG8 MMP2 ELK1 GABARAPL2 POP1 SGTB MON1B IFNL2 LPCAT3 LYZ SLC6A2 CBLN1 MOS APLN KLRK1 SPANXN2 DNAJB6 TERF2 SPINT2 CFAP263 ABCC9 AKAP3 MIDN UBA52 JADE3 ZNF556 KCNQ3 SLC1A6 CACNA2D3 EID2B CNGB1 F8A1 RASAL3 CCL22 PDHA1 LRRC24 DUSP21 ALKAL1 ADCK5 PKHD1L1 ABCC12 STK3 PDK3 CYP4F11 ZNF443 BORCS5 CELF2 SUPV3L1 ERCC8 ZNF536 SAGE1 NUDT5 CARM1 CIB3 FAM107B ACTR3B RBP5 SLITRK2 NUTF2 HEPH FKBP4 EN2 NSMCE2 CFDP1 OTC OR2A25 VAMP7 TM2D3 LYPD2 GDF3 SPATA25 DAND5 ZNF431 SLC6A13 TAS2R14 PLEKHG2 SYN1 DBNDD2 GEM NQO1 EBP ETNK2 BCAR1 MAGEA6 TAS2R42 MAGEC3 RAI2 SLC30A5 CSAD CNGA2 CCL25 CAPRIN2 FBXL12 MT1X ZNF57 ERC1 GNB3 RERGL SSR4 PABIR3 TNFRSF1A FBXO43 HPRT1 DCSTAMP GNA15 ZNF439 TLE2 CETP PARD6A PRICKLE1 RPL30 SFTPD ZNF282 DECR1 RBM10 LRRC61 WDR87 SLC4A2 EPS15L1 TENM1 CSNK1G2 RASSF8 GRIP1 SPACA5B ADAT1 NDUFB11 PLEC OPN1MW2 MAGEB1 COPS5 CYRIB LGALS13 KCNS2 PCMTD1 CDYL TRAPPC9 ATAD2 MAGEA4 WFDC3 RBL2 MT4 ADAMTSL5 FAM50A LRRC23 C12orf60 APOO TNFRSF11B CUL1 GNA11 ZNF335 IAPP ANXA11 DOK4 DDX47 VXN KCNQ1 ZSWIM3 CCDC124 SOX13 LRRC25 KCNA1 WFDC2 AGRP TK2 SPSB2 SDC4 OR4F15 SPAG1 CRH DSP COG5 CNEP1R1 ARL15 CIMAP1D ALG10 C8orf76 TIMM13 HIPK2 CTCF OR2A2 RAX2 ZNF449 MYBL1 NDP SDCBP ZNF257 ZNF423 PHYH NFAT5 ZNF20 CNOT1 VIRMA YWHAZ XPNPEP2 PPFIA1 RIMS4 CCDC80 RBMX TDRD12 PRKAR2B TSPAN16 ZNF99 LDOC1 MUC16 TIGD5 ZNF425 PHC1 EIF1AX SAMD4B CASP12 EMP1 TMEM170A LYL1 UBE2C PPHLN1 SPANXN3 ZNF783 HYDIN ATP2B4 BRCC3 FGF6 SLC9A5 CD200 FA2H UTP23 ZNF708 TRPV5 DNAJA2 TRPV6 FMR1NB SNX20 ZNRF1 FAM135B SHARPIN SLC15A5 LAPTM4B CTAG1A TAS2R13 ATP6V0E2 CYBB MT1F GALNTL5 CMC4 CCDC120 RRS1 CPAMD8 MATN4 TEAD4 PLK5 NDUFB9 CD209 PIN1 EIF4B KISS1R ZC3H12B TYK2 SLCO1B1 SNRNP48 POU5F1B CDC123 FRS2 ZNF570 CAPZA3 BCOR MAGEA9B WFDC12 ABCB8 BLVRB SUPT5H LRRK2 MAGEA2 BCORL1 RNASE4 ERAS SPIDR GK USP11 TOP1MT PPP1R42 GPT DYDC2 WFDC8 LAG3 TASL CENPN CATSPERG ZNF426 ABHD8 PQBP1 YWHAB GPKOW ZNF562 ZNF492 MGST1 VCPIP1 PLEKHF1 RNF139 IL26 ADAMTS18 SPANXA1 PIK3C2G PIANP MRPS12 CLSTN3 PDZRN4 CMTM2 VSTM2B SRPX ZFX CNN1 SUV39H1 SCML1 ZNF786 ZNF558 ZNF384 E2F4 LAGE3 IGFBP6 USP6NL VWF TRPA1 LRTM2 NYX FOXH1 LAMB4 ARHGEF6 CHERP OXR1 TPI1 ANKRD55 ZNF653 NUDT21 TRAPPC13 RAP1B MAP4K1 XAB2 ZNF358 PMFBP1 MKNK2 ZNF793 DNASE2 CDH8 KIFC2 SLCO1B3 TAS2R3 CCDC125 PKD1L3 PLAC1 TATDN1 ZNF317 GRIA3 C8orf82 SYCE2 PENK AMH PRTN3 BPNT2 SETD6 TMEM176B ZNF334 ZNF441 FZR1 OPRK1 C2CD5 HAUS8 SLC39A3 PPP1R16A M6PR DPEP3 FTO ST8SIA1 CES2 LPCAT2 CCDC91 ZNF507 SLC6A12 NDUFB2 VPS4A MYLK3 TMEM71 SLC12A7 MEX3D CT45A5 CCDC102A CDK7 AKAP8L SPINT4 ZNF746 SFTPA1 FUNDC2 NDUFB7 NXNL1 KLHL38 ANO1 OGFOD1 ZNF420 TMEM205 ZNF429 OPLAH KATNB1 NAA10 ZNF709 TULP3 ICAM1 IL34 PNCK CTNND2 TRMT44 ADGRE3 PCYT1B HKDC1 AARD FARSA OSGIN2 MRPL13 ADAT3 SLC12A3 MDM4 CASK NSF CA8 MMP16 KLHL15 TNNC2 ZFP30 MARVELD2 RHEB CLEC1B GRHL2 CALHM6 MAGEA11 KRABD3 CTNNA3 C19orf44 WDR59 TPM4 KLHL34 ZNF7 CHST6 NRN1L PLEKHG6 SLC35A2 ZNF467 NF1 SF3A2 ETNK1 ZFP1 IRX5 RDH8 PAF1 EIF3K FKBP8 WDR83OS TMTC1 NCAPD2 MT1G CLTC PTPRT RIPOR1 SLC35A5 EDA2R LINGO3 CTXN1 SCRT1 SLC6A8 RARRES2 ZNF585A UPF1 ABCA7 PLK2 TMPRSS9 AKAP8 GIMAP2 ASB8 ALG10B OR2A12 CCDC3 EXOSC4 CDK16 FGD4 RAB19 ZNF563 SOX5 CLEC2D ZNF569 PNMA6A SSBP4 SAMD1 PDCD5 ADGRL1 VPS28 PRMT8 PABPC1L SPATC1 SEC61A2 LGALS7B NLN ZNF573 GSTK1 COL14A1 MFAP5 DLL3 SACK1A PTRH2 PRDX2 C16orf46 FAM47C F13A1 DLGAP1 ARHGEF5 KRT7 WFDC5 TMEM221 TSNAXIP1 CDKN1C COX6C POLRMT F2RL3 CLEC4E PTK2 MED30 EID2 BEST2 CEBPD TRAPPC5 YIPF2 BHLHE22 ANKRD46 SOX3 SH3KBP1 NWD1 HIPK4 SSX4 FARS2 FAM131B ZNF674 GAPT OR7G3 ZNF821 USP9X CLEC4M MT1E DUS2 FAR2 CT55 AKTIP CDKAL1 FRMD4A PRKACA GPR101 TOX SMPD3 DDX39A IKBKG NFIC CNRIP1 MRPL51 BCAT1 TRIB1 MSN SPANXN1 RGS7BP ZNF527 AICDA ACOT9 MAGOHB MAOB PARP11 ALDH1A3 DLD LRRC37A2 ARL2BP CHCHD7
Column: path0231-0021-sd19.xls-TableS5-Gene
Caption: Table S6. Ranked list of candidate driver genes

Paper: PMC3864404
